Paper: PMC6133373
Gene lists read by software from the paper's tables and supplementary files (Rummagene). Names were converted to human gene symbols, whatever the organism studied; row order is not kept.

Column: pgen.1007504.s006.xlsx-S4_Table-Supplemental_Table_S4
Caption: Other identified changes in the linked interval were either known SNPs or noncoding polymorphisms (**S4 Table**)  Summary of all variations in CLCC1 autozygous region identified in affected individuals.Allele frequencies of all other identified sequence variants identified excludes them as candidate causes of the disease.(XLSX)  Click here for additional data file
Genes (5): WDR47, AKNAD1, EEIG2, FNDC7, SLC25A24
